Paper: PMC4208301
Gene lists read by software from the paper's tables and supplementary files (Rummagene). Names were converted to human gene symbols, whatever the organism studied; row order is not kept.

Column: mds0029-0245.nxml--Symbol
Caption: controls (RSQR >0.3 and MAF ≥0.03), there were 5.67 million SNPs available in chromosomes **1**  Postimputation SNPs with P value <5 × 10−6NALCNCOL4A1RGL1OR4X2KIAA1715OR4B1
Genes (6): OR4X2 OR4B1 RGL1 LNPK COL4A1 NALCN
